Source: Rummagene, which extracts columns of genes from supplementary tables. Genes are given as human symbols even where the study used another organism, and not in the table's order.

Genes (384): TOMM40L, PHB1, USP50, CCDC25, TMCO6, CHRNE, CD2AP, USP8, C17orf107, ZNF843, CTU1, AP4M1, ERO1A, STAG3, SIGLEC9, APH1B, KAT8, PRTN3, CSTF1, SLC39A13, MADD, PPOX, STK11, NIT1, KLHDC9, TRIM4, SOFU1, RNF111, CYSTM1, PPP1R13L, PALM, ABI3, MIMS2, LACTB, CCDC81, MPZ, LRCH4, CHRNA2, INCA1, CFD, RELB, TRPM7, CBLN4, PCSK4, CR1, PROSER2, FAM117A, FSTL3, HSPA6, MINDY2, ME3, NUP88, PCDHA2, PSMB6, ACP4, EPDR1, CREBZF, PROC, CD14, PCDHA10, CSTPP1, PILRA, ADAMTS4, ATP5F1D, CD244, STX1B, MEPCE, RIN3, USP6NL, USP3, HBEGF, TAP1, ZNF646, AGFG2, ZMAT2, RABEP1, NUP160, HARS2, CASS4, PLPPR3, TCAF1, AQP9, KLC3, CELF1, ATG16L1, BRD2, TFR2, PCDHA7, SLC25A11, ZYX, PVR, ATP5MC1, PRR14, MINK1, KEL, FCGR3B, GOLGA5, FGF22, HAS1, ZCWPW1, CCDC89, B4GALT6, ANKHD1-EIF4EBP3, LIPC, BIN1, ARFGAP2, ELP3, SRA1, DSC2, CNN2, WDR18, PLK5, ELANE, CXCL16, ZNF652, SPPL2A, KISS1R, FNBP4, GNPNAT1, ITGAM, PPP1R37, MYO7B, MARK4, MIS12, ELMO1, GYPC, RNF126, GPSM3, TRIM35, CD33, ZFP3, GP1BA, ZNF232, HLA-DMB, SPDYE3, AZGP1, FAM131B, NDUFS7, ACTL6B, MS4A6A, PTPMT1, CPSF2, NLRP1, SFRP4, REEP6, CEACAM19, NDUFA2, HLA-DPB1, CD46, CLPTM1, ZNF180, BLOC1S3, MAP3K2, C19orf25, PLD2, NYAP1, TPM1, C1QBP, MCM7, PFN1, DAZAP1, SC5D, USP40, ERCC1, ITGAX, ATXN3, PFDN1, ARHGAP30, KBTBD4, DERL2, ABCA7, TRAPPC14, FCGR2A, KLK7, STX3, NUDT5, SPOP, CA12, BSG, NRG2, GNGT2, PWWP3A, SBNO2, COX6A2, POLRMT, TCAF2, STX4, ARID3A, HIKESHI, GAL3ST4, BCL7C, ZKSCAN1, CLASRP, SIGLEC8, PSMC6, TGFB1I1, PRSS36, MED16, GPX4, NDUFS3, FUS, UPF2, SLC4A9, APBB3, EPHX2, ZNF668, GEMIN7, NGEF, SCARA5, BCKDK, HERC1, ADAM10, NECTIN2, CTF1, TNFRSF21, KCNJ13, CHGA, EED, RAB8B, HARS1, SCARA3, PCDHA12, GABPB1, AZU1, GLTPD2, ZNF629, SNORC, CLU, STMN4, KIF1C, MTCH2, NDUFS2, TAF6, GIGYF2, PACSIN3, RPAIN, NXPH3, NGFR, CNPY4, KLK14, SETD1A, POLR2E, TAP2, VSIG10L, FAM209B, SLC12A9, PCDHA13, PCDHA4, TOMM40, HS3ST1, ADAMTSL5, APOE, SNF8, USF1, TECTA, PSMC3, TFAP2C, MS4A4A, RTF2, ZNF3, R3HDM4, SEC61A2, IK, FERMT2, ARMC5, NKG7, KLK6, PCDHA5, ECHDC3, SPI1, ETFB, FCER1G, ERCC2, CIRBP, FCGR2B, EFNA2, PCDHAC1, SYTL2, USP6, GAMT, TMEM126A, SCIMP, IGLON5, NDUFB1, ZNF594, TRIM72, DGKD, UBE2Z, FCGR3A, MIDN, POLR1G, SDHC, EPHA1, B4GALT3, ZSCAN21, PCDHAC2, TRAPPC8, FBXL22, USP21, HLA-DQB1, CBARP, AURKA, SIGLEC10, KAT7, PCDHA6, FAM174C, PCOLCE, MS4A14, TRIP6, NR1I3, VMO1, PRSS53, TSC22D4, BCAM, PTBP1, CD55, ENO3, TMEM259, ARHGAP45, APOC2, SLTM, SORL1, RPS27L, PTK2B, NR1H3, PCDHA3, TLN2, LRP4, TXNDC16, APC2, DHX33, C17orf114, INPP5D, MEF2C, TRPV5, CKM, CASP2, PHKG2, NME8, HCN2, MS4A7, LGMN, CAMTA2, KLK10, C1QTNF4, RPS15, GRIN3B, EPHB4, GSTK1, AGPAT1, RNF167, PHOSPHO1, ADRA1A, AP4E1, PVRIG, SPAG7, GNB2, PICALM, LAMTOR4, PILRB, SLC24A4, SLC35B1, GPR137C, PCDHA11, GPC2, ACP2, PCP4L1, TRIP11, ZNF229, GIGYF1, WDR55, LOC728392, ERCC3, CD34, ZNF175, F11R, DHTKD1, ALDH1A2, DDHD1, VKORC1, STARD3NL, SLC35A4, ZMYND15, STYX
Column: 41398_2022_1913_MOESM2_ESM.csv--Ensembl_ID
Caption: < 0.05 associations (A complete list of these summary statistics is provided in Table **S1**)  Table S1

Genes (389): MYO7B, NGEF, KEL, B4GALT3, CNN2, GNGT2, SPDYE3, ADRA1A, KLK10, TFAP2C, ACTL6B, NRG2, MED16, POLRMT, CR1, SLC35A4, ARHGAP45, ZNF3, ARMC5, STX3, B4GALT6, PWWP3A, KLK7, KLHDC9, BIN1, CCDC25, SFRP4, FCER1G, HLA-DMB, ADAMTS4, CXCL16, PVRIG, PALM, APC2, RNF167, APOC2, NDUFS3, EED, PCOLCE, ZNF175, NUP88, F11R, DGKD, CTF1, R3HDM4, SIGLEC9, ZYX, HS3ST1, TRIM35, USP40, ELMO1, ATXN3, TRAPPC8, PSMC6, SRA1, AZU1, BRD2, DERL2, GLTPD2, CPSF2, ME3, FSTL3, PACSIN3, NR1H3, TRIP11, PROC, GABPB1, FCGR2C, KAT7, GNB2, DAZAP1, IK, C17orf107, PPP1R37, GSTK1, SYTL2, HSD3B7, CCDC81, ERCC2, TRPM7, HARS1, FAM209B, KLC3, SIGLEC8, PCP4L1, PHB1, RELB, SIGLEC5, SLTM, NR1I3, MEPCE, SCARA3, SC5D, USP6, FUS, CYSTM1, VSIG10L, RNF111, HERC1, TECTA, LIPC, HAS1, CCDC89, AGPAT1, CAMTA2, PHKG2, LAMTOR4, CTU1, VKORC1, LRP4, HBEGF, CD244, STK11, SLC4A9, RPAIN, TFR2, FAM131B, MADD, SLC12A9, EPDR1, ZKSCAN1, NLRP1, EPHX2, PCDHA2, GAMT, ARHGAP30, KIF1C, CSTPP1, TNFRSF21, CREBZF, CD34, ZMAT2, GOLGA5, LGMN, APOE, PLD2, SPAG7, C17orf114, ENO3, TRIP6, IGLON5, SNF8, ACP4, GPC2, GRIN3B, KISS1R, ATP5MC1, FGF22, PSMC3, INCA1, DHX33, STX1B, PFN1, AQP9, NUDT5, ITGAM, PTBP1, SPOP, PILRB, EPHB4, CEACAM19, GIGYF2, PFDN1, MINDY2, ZNF180, SCARA5, PRR14, TRIM4, SPPL2A, LACTB, ITGAX, USF1, TAF6, KLK14, TMEM126A, SLC25A11, RPS27L, STMN4, SIGLEC7, MPZ, SNORC, AGFG2, SLC35B1, CHGA, MS4A6A, NME8, TSC22D4, NDUFS7, HSPA6, BSG, HIKESHI, MS4A4A, MIMS2, CA12, ERCC1, ZNF652, ATG16L1, PTK2B, PCDHA3, KBTBD4, PROSER2, MIS12, GYPC, BCAM, GNPNAT1, PRSS36, HARS2, ARID3A, ABCA7, SETD1A, TMEM259, CELF1, TCAF1, HCN2, FCGR3A, NIT1, FCGR2B, C1QTNF4, KAT8, WDR55, TCAF2, USP6NL, SEC61A2, RTF2, FNBP4, ERCC3, APBB3, ACP2, SDHC, EFNA2, BCKDK, PCDHA4, PCDHA12, TRAPPC14, STX4, PPP1R13L, FCGR2A, PCSK4, TXNDC16, WDR18, TAP1, GEMIN7, ANKHD1-EIF4EBP3, TLN2, RNF126, FERMT2, CSTF1, GPSM3, RABEP1, NXPH3, CLU, PCDHA5, ADAMTSL5, NECTIN2, PICALM, CBLN4, ZNF229, ZFP3, SCIMP, ZNF843, CLPTM1, ERO1A, TOMM40L, ZSCAN21, GPX4, BCL7C, MINK1, DHTKD1, FBXL22, ZNF629, USP50, CD55, PCDHA7, PCDHA1, CASP2, FBXO24, FAM174C, KLK6, ZNF594, NDUFB1, PTPMT1, SIGLEC10, MS4A7, GPR137C, USP21, ELP3, PCDHA10, SLC39A13, CD33, FCGR3B, LRCH4, SOFU1, PCDHAC2, CHRNE, CHRNA2, ZCWPW1, TRIM72, ETFB, ZNF646, C19orf25, REEP6, STAG3, USP8, GP1BA, POLR1G, MTCH2, BLOC1S3, UBE2Z, PLK5, CD2AP, HLA-DQB1, CNPY4, RNF40, PCDHA6, CD48, VMO1, APH1B, SBNO2, CASS4, AP4M1, PRSS53, ADAM10, PHOSPHO1, GAL3ST4, MIDN, UPF2, AZGP1, DDHD1, PCDHA11, SPI1, MS4A14, GIGYF1, PSMB6, CD46, NKG7, ALDH1A2, TPM1, MCM7, SLC24A4, ZNF668, MARK4, ZNF232, PVR, PLPPR3, INPP5D, CBARP, ZMYND15, PCDHA13, SORL1, ELANE, AP4E1, PCDHAC1, CD14, RPS15, NDUFA2, C1QBP, EPHA1, DSC2, NGFR, STARD3NL, ARFGAP2, PILRA, KCNJ13, NYAP1, PPOX, RAB8B, ATP5F1D, FAM117A, CLASRP, MAP3K2, ABI3, AURKA, CKM, PRTN3, STYX, NDUFS2, HLA-DPB1, CIRBP, MEF2C, NUP160, TGFB1I1, RIN3, TAP2, TOMM40, COX6A2, ECHDC3, TMCO6, USP3, POLR2E
Column: 41398_2022_1913_MOESM2_ESM.csv--Gene_name
Caption: < 0.05 associations (A complete list of these summary statistics is provided in Table **S1**)  Table S1

Genes (68): TOMM40, C17orf107, TSC22D4, ZSCAN21, MINDY2, TRIM72, WDR18, NR1H3, C1QBP, CD33, SRA1, AP4E1, NDUFA2, USP8, NUP88, TRIM4, FCER1G, ZNF232, HLA-DQB1, BIN1, SLC39A13, LRP4, ACP2, RTF2, PILRB, NUP160, ADAMTS4, RABEP1, CYSTM1, ABCA7, SLC24A4, MINK1, CR1, TMEM259, MEF2C, C1QTNF4, SLTM, APH1B, AZGP1, PPOX, ADAM10, NDUFS3, PTPMT1, PVRIG, APOE, EPDR1, PTK2B, POLR2E, PRSS36, CLU, TRPM7, PRR14, CHRNE, ZMAT2, PILRA, STYX, LAMTOR4, CASS4, STAG3, CA12, STX4, LACTB, B4GALT3, KLHDC9, MADD, MTCH2, VKORC1, NDUFS2
Column: 41398_2022_1913_MOESM3_ESM.csv--Gene_ID
Caption: interaction effects of age after adjusting for multiple testing (FDR p < 0.05) (Table **S2**)  Table S2

Genes (71): B4GALT3, RNF40, ZSCAN21, C17orf107, AP4E1, CHRNE, LACTB, CASS4, APH1B, HLA-DQB1, C1QBP, RPAIN, NUP88, C1QTNF4, PILRB, ABCA7, SLC24A4, ZNF232, BIN1, NUP160, USP8, VKORC1, PRR14, SRA1, CYSTM1, NDUFS3, MINK1, RABEP1, LAMTOR4, PRSS36, PPOX, LRP4, CA12, TSC22D4, MADD, RTF2, ADAMTS4, TRIM72, TOMM40, APOE, AZGP1, TRPM7, SLC39A13, PILRA, EPDR1, NR1H3, ZMAT2, STYX, MINDY2, PVRIG, WDR18, STAG3, TMEM259, ACP2, ADAM10, FCER1G, STX4, POLR2E, MEF2C, PTPMT1, MTCH2, TRIM4, CLU, NDUFA2, ZNF668, NDUFS2, PTK2B, KLHDC9, CR1, CD33, SLTM
Column: 41398_2022_1913_MOESM3_ESM.csv--Gene_symbol
Caption: interaction effects of age after adjusting for multiple testing (FDR p < 0.05) (Table **S2**)  Table S2

Genes (427): TMEM126A, ESCO2, RNF167, GPX4, FBXO24, PLD2, ARMC5, NYAP1, CPSF2, WDR55, SLC52A1, DEDD, AURKA, CLCN1, GSTK1, CEACAM19, NOTCH4, FCGR2B, PTBP1, GABPB1, MYBPC3, TECTA, RNF5, NDUFS3, PICALM, GAL3ST4, APOC4, B4GALNT2, AGER, B4GALT3, IGIP, FCGR3A, NUP160, ANKHD1-EIF4EBP3, RABEP1, PLK5, ZNF180, SORL1, PRR14, CYSTM1, ZSCAN21, KLK7, WDR18, CA12, HLA-DRA, CD14, PILRB, B4GALT6, PCP4L1, SLC5A2, ATP5F1D, PPP1R13L, CREBZF, CD33, GNGT2, USP40, AP4M1, DND1, CNN2, PFDN2, TNFRSF21, SC5D, APH1B, GAMT, TRIM4, RNF40, ADRA1A, SRCAP, USF1, CLU, SCIMP, PBK, TRAPPC6A, TRPM7, RPS27L, STK11, ARFGAP2, GPC2, TRIM35, HSPA6, LRCH4, EPHB4, DLG2, CASS4, TSBP1, ZNF646, IWS1, LACTB, CBLC, PSMB9, ATF6B, SAG, SPDYE3, TXNDC16, CR1L, DAZAP1, USP6, USP8, MS4A14, TCAF2, MRPL16, MTCH2, PSMB6, SYTL2, TRAPPC8, ORAI3, PHOSPHO1, STAG3, DERL2, MS4A6E, SLC25A11, ZNF843, ADAMTS4, CLPTM1, PSMC3, PRSS36, TAF6, SPOP, TPM1, SIGLEC10, MINDY2, PILRA, SIGLEC8, EXOC3L2, ERCC3, PACSIN3, NDUFA2, RNF126, MOSPD3, CLNK, HARS2, GNPNAT1, DHX33, BCL7C, UBE2Z, ZMAT2, NDUFB1, STX3, ZNF175, CD48, SIGLEC12, ARHGAP30, MADD, PHB1, SLC35A4, KCNJ13, PSMC6, PHKG2, BIN1, MS4A5, USP50, NKG7, HLA-DQA1, UPF2, NECTIN2, TAP2, HIKESHI, CASP2, TRAPPC14, SBNO2, SPAG7, AGFG2, CCNB2, MIS12, SPI1, ZNF652, ITGAM, RAB8B, HLA-DMB, RPS15, APC2, MS4A13, STYX, DDB2, ZNF296, ZYX, ENO3, MED16, ABCA7, FBRS, HLA-DRB1, SFRP4, FAM131B, CD2AP, IK, MS4A6A, RNF111, FCGR2A, DHTKD1, RPAIN, ABI3, F11R, PRRT1, INCA1, PVR, ANKHD1, KLK14, ZNF3, APOE, HCN2, SETD1A, CCDC89, CTF1, SPACDR, ZCWPW1, CXCL16, VMO1, TOMM40L, NIT1, SLTM, DSG2, STMN4, NR1H3, PLPPR3, ZNF232, TMCO6, SIGLEC5, TAP1, IGF2BP1, GNB2, CD244, HLA-DQA2, RTF2, ITGAD, FUS, GEMIN7, ACTL6B, POP7, ZFP3, ZNF668, SCARA3, LAMTOR4, ARID3A, CLASRP, HLA-DOA, STX4, PYCARD, NGEF, BRD2, UFC1, HLA-DOB, EIF4EBP3, HS3ST1, MS4A4E, CKM, PPT2, ATP5MC1, CAMTA2, RUSF1, POLR2E, PCSK4, SEC61A2, TRIP11, EPDR1, VSIG10L, GPSM3, TCAF1, CR1, C1QBP, SLC12A9, SRA1, HARS1, PSMB8, BCAM, FAM117A, COPS6, KLK5, TOMM40, SDHC, NUGGC, FAM209B, GCNT7, KAT7, KBTBD4, GIGYF1, TMEM259, KAT8, ITGAX, LGMN, MIDN, ATXN3, EGFL8, MINK1, TRIP6, STARD3NL, ARHGAP45, KLK6, PPP1R35, MCM7, ACP2, CHGA, PALM, FAM209A, MEPCE, NECTIN4, SNF8, PROSER2, ZNF689, GOLGA5, FAM180B, HBEGF, MS4A4A, TGFB1I1, VKORC1, TFR2, ELP3, ETFB, TAC4, LIPC, SCARA5, PTPMT1, TSC22D4, REEP6, EED, CCDC83, GYPC, ALDH1A2, MARK4, HLA-DMA, LRP4, MBLAC1, AGPAT1, GPR137C, ZNF594, ERCC2, POLR1G, BSG, CCDC81, GP1BA, SNORC, FERMT2, CFD, POLRMT, ECHDC3, CD46, PCOLCE, BLOC1S3, SIGLEC7, DGKD, CTU1, SLAMF7, STX1B, MEF2C, BCL3, FAM174C, CELF1, NRG2, GPR141, PFDN1, IGLON5, ADAM10, KLHDC9, C19orf25, FBXL19, CIRBP, ATG16L1, SIGLEC14, CCDC25, USP3, NLRP1, C1QTNF4, ZMYND15, MS4A1, HLA-DQB2, HLA-DQB1, PRSS53, CSTPP1, MS4A7, USP21, NR1I3, AGBL2, MAP3K2, APBB3, ELMO1, CFAP119, LY9, SPPL2A, USP6NL, CYP27C1, MIMS2, ZKSCAN1, CHRNE, AP4E1, FNBP4, PPOX, RELB, EPHX2, HSD3B7, DDHD1, PFN1, NDUFS2, MYO7B, SLC35B1, FCGR3B, IGSF23, CSTF1, PTK2B, APOC2, TIPE3, SLC24A4, GIGYF2, HLA-DPA1, FKBPL, MPZ, CD55, FCER1G, SIGLEC9, KIF1C, ZNF629, PBX2, TMEM126B, DSC2, NDUFS7, CNPY4, PURA, BCKDK, HLA-DPB1, APOC1, HLA-DRB5, RIN3, SLC39A13, FSTL3, R3HDM4, ERO1A, NUP88, INPP5D, EPHA1
Column: 41398_2022_1913_MOESM7_ESM.xlsx-Adjustment_for_batch-Gene; 41398_2022_1913_MOESM7_ESM.xlsx-Adjustment_for_batch_and_AD-Gene
Caption: with a more significant p value after including the microglia-specific samples (Fig. 5d, Table **S6**)  Table S6

Genes (27): CR1, ADAMTS4, DSG2, BIN1, EPHA1, MEF2C, SPPL2A, ADAM10, APOE, ABI3, CASS4, CLNK, PTK2B, MS4A6A, ECHDC3, PICALM, NME8, CLU, FERMT2, CD33, SCIMP, SORL1, CD2AP, APH1B, ABCA7, INPP5D, HBEGF
Column: 41398_2022_1913_MOESM10_ESM.csv--Annotated_Gene
Caption: outside the regions of the SNPs selected from [5] (See more details in Table **S9**)  Table S9

Genes (111): CELF1, PTK2B, C1QBP, HBEGF, HS3ST1, SNF8, ERCC2, ZKSCAN1, SPI1, MS4A6A, CHRNA2, USP40, ZNF594, UPF2, NGEF, ZMAT2, EPDR1, VKORC1, DHTKD1, STARD3NL, UBE2Z, FGF22, CCDC25, ERCC1, PALM, KLK7, ZYX, ATG16L1, RABEP1, B4GALT3, ACP2, RTF2, TRIP11, MINDY2, NUP88, MAP3K2, TMEM259, SETD1A, CLPTM1, NDUFS2, CLU, CIRBP, SPOP, BSG, SEC61A2, NECTIN2, CREBZF, SYTL2, CTU1, POLRMT, ACTL6B, STX1B, ZNF175, ATP5MC1, TECTA, MTCH2, CSTF1, MED16, NDUFB1, STK11, TRIM4, PLK5, MARK4, PCSK4, IK, SNORC, ZNF652, ZCWPW1, FCER1G, MIMS2, NUP160, SLC35A4, PTBP1, WDR55, AP4M1, PILRB, CD2AP, FSTL3, TRIP6, PWWP3A, CHGA, USP21, ATXN3, ETFB, BCAM, FNBP4, PSMC6, GPX4, NDUFA2, RPAIN, TOMM40, RNF111, ME3, MEPCE, SCARA3, CD14, POLR2E, TRIM35, GIGYF2, SLC24A4, SCIMP, HAS1, ABCA7, EED, MEF2C, PFDN1, KISS1R, ZNF3, USP8, NUDT5, CPSF2
Column: 41398_2022_1913_MOESM4_ESM.csv--Ensembl_ID
Caption: AD-associated SNPs and the ASE of three genes, including PILRB, TRIM4, and MTCH2 (Table **S3**)  Table S3

Genes (113): ATG16L1, SPOP, TMEM259, CHRNA2, CCDC25, USP21, MEPCE, NDUFS2, EPDR1, MED16, USP40, ZCWPW1, SNF8, ABCA7, PHB1, STARD3NL, CD2AP, HBEGF, CPSF2, EED, ETFB, PTBP1, MARK4, CIRBP, C1QBP, ATXN3, FNBP4, WDR55, PCSK4, VKORC1, RNF111, MAP3K2, ERCC2, NDUFB1, FGF22, TRIP6, PLK5, HS3ST1, FCER1G, ZNF652, CD14, PWWP3A, GEMIN7, PFDN1, TRIP11, ZNF594, USP8, CSTF1, UBE2Z, DHTKD1, KLK7, RPAIN, MS4A6A, NUP88, B4GALT3, ACTL6B, BCAM, PILRB, MINDY2, NGEF, CLPTM1, UPF2, CREBZF, STX1B, MIMS2, ZNF175, ZKSCAN1, TRIM35, IK, PTK2B, STK11, SNORC, AP4M1, CTU1, ACP2, CLU, FSTL3, HAS1, ERCC1, RABEP1, ZNF3, MTCH2, SCARA3, SYTL2, RTF2, SEC61A2, KISS1R, MEF2C, NUDT5, TECTA, ZYX, PALM, SLC24A4, POLRMT, BSG, NUP160, CHGA, SETD1A, PSMC6, GPX4, GIGYF2, CELF1, SCIMP, TOMM40, ATP5MC1, ZMAT2, SLC35A4, TRIM4, ME3, SPI1, NECTIN2, POLR2E, NDUFA2
Column: 41398_2022_1913_MOESM4_ESM.csv--Gene_name
Caption: AD-associated SNPs and the ASE of three genes, including PILRB, TRIM4, and MTCH2 (Table **S3**)  Table S3

Genes (190): FAM174C, MS4A4A, POLR2E, ARHGAP30, PTPMT1, GYPC, UBE2Z, TMEM259, ZYX, ITGAM, KAT8, TRIM4, CD33, ZNF652, HLA-DQB1, HIKESHI, C17orf107, UPF2, DGKD, STYX, AQP9, TMCO6, CLPTM1, SRA1, SIGLEC10, CLU, GIGYF2, RPS27L, TOMM40, FAM117A, FNBP4, PSMC6, F11R, CIRBP, TRPM7, RTF2, HSPA6, CFD, CASP2, BLOC1S3, ATG16L1, NUP88, RABEP1, TPM1, SETD1A, NUDT5, FCER1G, ARMC5, HBEGF, SLC12A9, STX4, USP21, TRAPPC14, GP1BA, USP3, KAT7, AGPAT1, AP4E1, NDUFS2, CREBZF, GIGYF1, BSG, SPI1, ZMYND15, CD244, PTK2B, VKORC1, MAP3K2, HARS1, DAZAP1, MINK1, USF1, LAMTOR4, ETFB, MIDN, ERCC2, DDHD1, KLK1, APH1B, SCIMP, MS4A14, KIF1C, CD55, CXCL16, ERCC1, RPAIN, MADD, SLC35B1, TNFRSF21, GPX4, ABI3, ATP5MC1, SLAMF7, CELF1, B4GALT3, BCKDK, ATXN3, HLA-DMB, SIGLEC9, RIN3, GOLGA5, GNGT2, MTCH2, PILRB, VSIG10L, SPPL2A, SLC24A4, NLRP1, PICALM, ZMAT2, SLC25A11, EPHA1, CR1, SPOP, MS4A6A, CAMTA2, CD46, R3HDM4, SNF8, SLC35A4, GNB2, PRR14, NDUFS7, CD14, TRIP11, NKG7, INPP5D, ZCWPW1, ZNF646, PILRA, MS4A7, STAG3, C1QBP, RELB, ELMO1, USP6NL, RNF111, SDHC, PFDN1, TAP1, PTBP1, WDR55, ARHGAP45, GPSM3, LRCH4, SLC39A13, PLPPR3, NDUFA2, SORL1, BRD2, CNN2, USP8, FCGR3A, STARD3NL, PLD2, ARID3A, IK, RAB8B, TAS2R60, LACTB, FCGR2B, CSTPP1, FCGR2A, ARFGAP2, WDR18, RPS15, APBB3, GPR141, INCA1, PPOX, PFN1, ABCA7, RNF126, PSMB6, TAF6, TSC22D4, ITGAX, ZNF668, MED16, CLASRP, MCM7, BIN1, HERC1, NDUFB1, FSTL3, SBNO2, CYSTM1, FUS, MEPCE, NIT1
Column: 41398_2022_1913_MOESM8_ESM.csv--Ensembl_ID
Caption: significant associations (FDR p < 0.05) involving six AD-associated SNPs and nine genes (Table **S7**)  Table S7

Genes (195): SLC35A4, CSTPP1, KIF1C, HLA-DMB, MS4A7, APBB3, TRAPPC14, MINK1, FSTL3, ARMC5, NUP88, APH1B, ATXN3, BRD2, STARD3NL, NIT1, BSG, SPI1, GNB2, RELB, DAZAP1, SIGLEC9, BIN1, TPM1, MS4A4A, ZNF652, ABCA7, GOLGA5, WDR18, ZYX, TAP1, SBNO2, MTCH2, ZCWPW1, BCKDK, CIRBP, CLASRP, KLK1, ERCC1, TNFRSF21, NDUFB1, GIGYF1, FCGR2B, TAP2, HERC1, STAG3, PSMB6, SETD1A, SLC39A13, KAT7, RAB8B, CD48, MS4A6A, ETFB, UPF2, TRPM7, FCGR2A, AP4E1, ERO1A, USP21, KAT8, GP1BA, GIGYF2, BLOC1S3, HARS1, ARID3A, SRA1, CREBZF, ARHGAP45, RTF2, ZNF668, CELF1, MS4A14, CLU, PILRB, TRIP11, ZMAT2, CD55, MAP3K2, CASP2, NKG7, SCIMP, RIN3, RPAIN, FCER1G, USP8, B4GALT3, ARHGAP30, LACTB, TRIM4, POLR2E, PLD2, WDR55, ABI3, AGPAT1, FNBP4, ARFGAP2, IK, F11R, TMCO6, PLPPR3, STX4, AQP9, SPPL2A, GPX4, RPS15, RABEP1, PTK2B, PTBP1, PSMC6, TAS2R60, PICALM, CD46, SLC25A11, CNN2, C1QBP, NLRP1, CYSTM1, SLC35B1, VSIG10L, ITGAM, HIKESHI, NDUFA2, SNF8, FCGR3A, CXCL16, PRR14, CAMTA2, TSC22D4, ERCC2, MIDN, ZMYND15, DGKD, RNF111, EPHA1, GYPC, SLC12A9, TOMM40, HBEGF, INCA1, CR1, CLPTM1, SLAMF7, GPR141, TAF6, UBE2Z, RPS27L, USP6NL, PFDN1, MEPCE, LRCH4, RNF126, MCM7, STYX, GNGT2, R3HDM4, CD244, ITGAX, PPOX, C17orf107, ZNF646, CD14, CD33, INPP5D, TMEM259, ELMO1, NDUFS7, ATG16L1, RNF40, HSPA6, USF1, PTPMT1, SIGLEC10, GPSM3, HLA-DQB1, MED16, SPOP, SDHC, ATP5MC1, SIGLEC5, SIGLEC7, LAMTOR4, MADD, NUDT5, PILRA, VKORC1, DDHD1, FAM117A, PFN1, USP3, NDUFS2, FAM174C, SLC24A4, SORL1, FUS
Column: 41398_2022_1913_MOESM8_ESM.csv--Gene_name
Caption: significant associations (FDR p < 0.05) involving six AD-associated SNPs and nine genes (Table **S7**)  Table S7

Genes (475): MS4A13, NXPH3, PBX2, ERCC2, FSTL3, TSC22D4, PYCARD, EXOC3L2, HLA-DQB1, NDUFB1, CR1L, TFR2, UPF2, KLK7, ITGAM, SLAMF7, KLK15, NDUFS3, SPPL2A, NUP160, BSG, ENO3, CSTPP1, BRD2, TGFB1I1, LACTB, EPHA1, TOMM40, SNORC, NECTIN2, TIPE3, COX6A2, RUSF1, C1QBP, RPS15, NR1H3, INPP5D, GIP, SFRP4, MS4A1, RNF111, EPHX2, SIGLECL1, TMCO6, PICALM, APOC1, HLA-DOA, ADAM10, CD34, BCL3, ADGRF1, TPM1, USP8, WDR18, SBNO2, PRTN3, ARHGAP30, ADGRF4, CAMTA2, TAP1, PSMB6, ZNF689, AP4M1, MCM7, HLA-DQB2, PFDN1, NLRP1, GSTK1, COPS6, GAL3ST4, APC2, ADAMTS4, CLASRP, PFN1, POLR1G, SLC39A13, CFD, R3HDM4, B4GALNT2, ZNF843, SYTL2, PPP1R35, RELB, FCGR3A, HLA-DQA2, KLK4, CFAP126, MS4A14, SEC61A2, MS4A2, ACTL6B, F11R, SLC35A4, ZSCAN21, VSIG10L, SNF8, USP6NL, HBEGF, GABPB1, ZNF652, TXNDC16, STX3, ZFP3, IGIP, ZMYND15, PLD2, PACSIN3, SIGLEC8, CCDC83, PILRA, TECTA, MYO7B, PFDN2, PTBP1, PCDHA1, HSPA6, ELMO1, HSD3B7, B4GALT6, STX1B, MINK1, KLHDC9, MS4A5, FGF22, OR9A2, SIGLEC12, RNF167, ITGAX, ECHDC3, RNF126, CELF1, PHKG2, OOSP1, PVR, FAM209A, ADRA1A, DLG2, GLTPD2, OPN5, PCP4L1, HIKESHI, MEF2C, RPS27L, UBE2Z, FAM117A, ARFGAP2, CNN2, EED, MS4A4E, NYAP1, CCDC89, NDUFS7, FBRS, PLPPR3, B4GALT3, CXCL16, ZYX, PILRB, ABI3, FCER1G, SC5D, KEL, PYDC1, CD55, DHX33, USF1, DND1, KLK12, MYBPC3, EPHB4, NKG7, GIGYF1, SRA1, ABCA7, HARS2, HLA-DOB, BTNL2, FNBP4, PIP, SETD1A, STARD3NL, UFC1, KLK3, HLA-DQA1, SORL1, SCARA5, SIGLEC10, TFAP2C, FAM180B, GIGYF2, AZU1, C19orf84, SPAG7, NKPD1, GPX4, AURKA, USP50, SPACDR, WDR55, PPOX, BCKDK, PSMC3, MS4A4A, ATP5MC1, MED16, NUP88, NGEF, GJC3, TRAPPC8, KIF1C, PRRT1, ZNF668, CASP2, SLC5A2, ALDH1A2, DHTKD1, GYPC, ZMAT2, PRR14, TOMM40L, TRIP11, CHGA, INCA1, SLC24A4, CCDC25, STMN4, STX4, TMEM259, HLA-DPB1, NIT1, LIPC, KLK14, ZNF229, RNF5, MIDN, TSBP1, DSC3, APH1B, CR1, HCN2, SIGLEC5, AGPAT1, PURA, CCNB2, SLC4A9, NR1I3, MADD, NOTCH4, KLK10, ETFB, TCAF2, ORAI3, AGFG2, FCGR2B, MS4A6A, DDB2, CD14, FAM209B, RIN3, TNFRSF21, DAZAP1, CYP27C1, LRP4, GP1BA, DGKD, PRSS36, CBARP, MOSPD3, POP7, LRCH4, ATP5F1D, CHRNE, ATXN3, FAM174C, KLK5, DSG1, ACP2, PTK2B, PSMB8, TRAPPC14, ZNF175, ZCWPW1, MBLAC1, PHB1, DSC2, GPSM3, HLA-DRB1, BCAM, GNB2, CKM, ZNF180, ZNF629, CLNK, SCARA3, AGBL2, EPDR1, HLA-DMA, FBXO24, SPOP, HLA-DPA1, ZNF296, FCGR2A, HLA-DRB5, TRIM72, ELP3, C17orf107, SDHC, CYSTM1, ZNF646, CBLN4, GNPNAT1, GAMT, GOLGA5, GRIN3B, ATG16L1, RAB8B, LAMTOR4, PROSER2, SLTM, TRIM35, ITGAD, FBXL22, SCIMP, ESCO2, PLK5, CLCN1, KISS1R, TAC4, CD33, C1QTNF4, TMEM139, MINDY2, FERMT2, PBK, IWS1, CTF1, RAPSN, C19orf25, IK, MAP3K2, KBTBD4, SLC52A1, PCOLCE, DERL2, FKBPL, DDHD1, REEP6, TMEM126A, DSG3, APBB3, CD48, TCAF1, SAG, USP6, PRSS57, RNF40, MEPCE, CBLC, FAM131B, NGFR, PALM, STAG3, PCSK4, ATF6B, NUGGC, SIGLEC9, PSMB9, KCNJ13, CHRNA2, DSC1, PPP1R13L, HLA-DMB, TRPM7, AGER, CLPTM1, NDUFA2, MPZ, CCDC81, KLC3, KAT7, CR2, HARS1, USP21, ADAMTSL5, KLK6, SPI1, AP4E1, NECTIN4, CD46, MIMS2, ZKSCAN1, TMEM126B, USP3, NRG2, MISP, TRIM4, RABEP1, MS4A6E, ZNF232, NDUFS2, CLU, CIRBP, STK11, ZNF594, SLC25A11, HAS1, FUS, TAF6, APOE, SPDYE3, GPR137C, LGMN, HDC, LIM2, SLC35B1, CPSF2, ARID3A, TRIP6, STYX, ERCC3, SMIM47, TRPV5, BIN1, KLK1, PROC, MTCH2, TRAPPC6A, CD244, POLRMT, MIS12, HLA-DRA, MS4A3, PSMC6, MARK4, RPAIN, SLC12A9, SIGLEC7, CTU1, GPC2, EPO, MRPL16, HS3ST1, ELANE, USP40, ARMC5, TM4SF5, LY9, CA12, FBXL19, CFAP119, PHOSPHO1, PRSS8, GNGT2, SRCAP, IGF2BP1, DSG2, KAT8, CNPY4, IGLON5, RTF2, GCNT7, ZNF3, AZGP1, BCL7C, ARHGAP45, DEDD, CREBZF, VMO1, CEACAM19, CD2AP, CSTF1, CASS4, IGSF23, ERO1A, POLR2E
Column: 41398_2022_1913_MOESM5_ESM.csv--Gene
Caption: and rs3740688. Indeed, these SNPs were not significant in the general eQTL analysis (Table **S4**)  Table S4

Genes (82): VKORC1, AP4M1, MAP3K2, GNGT2, GYPC, CD2AP, CYSTM1, CD33, GOLGA5, HIKESHI, SETD1A, USF1, SIGLEC10, NDUFA2, STAG3, CCDC25, HLA-DMB, HS3ST1, IK, LAMTOR4, ITGAX, LGMN, HLA-DQB1, RTF2, MS4A6A, RPS15, PSMC6, ZKSCAN1, ZYX, NUDT5, SNF8, NDUFB1, ATXN3, GPX4, NME8, EED, TRIP11, ELMO1, SLC35A4, ZMAT2, HBEGF, FCER1G, ITGAM, SIGLEC9, ZNF175, NUP160, PILRA, PFDN1, RIN3, PICALM, WDR55, STARD3NL, MINDY2, GAL3ST4, TRIM4, SLC24A4, B4GALT3, MTCH2, MS4A7, FNBP4, ARHGAP30, PTK2B, UBE2Z, ABCA7, SLTM, FCGR2A, SIGLEC8, ETFB, SRA1, BIN1, TMEM259, CPSF2, ACP2, CTF1, CD14, ARHGAP45, USP6NL, ME3, F11R, LIPC, ARFGAP2, NDUFS2
Column: 41398_2022_1913_MOESM6_ESM.csv--Ensembl_ID
Caption: least three double-heterozygous samples. We identified seven significant associations (FDR p < 0.05) (Table **S5**)  Table S5

Genes (84): ZMAT2, MINDY2, MTCH2, STAG3, ZKSCAN1, TMEM259, ARFGAP2, SIGLEC8, AP4M1, SETD1A, F11R, ATXN3, ITGAX, GAL3ST4, NDUFA2, PHB1, MAP3K2, RIN3, ARHGAP30, CPSF2, IK, LIPC, SNF8, VKORC1, SLTM, LGMN, UBE2Z, CCDC25, NDUFS2, PFDN1, HIKESHI, FCER1G, TRIP11, FNBP4, ZNF175, ITGAM, PICALM, RPS15, FUS, FCGR2A, ETFB, WDR55, ME3, LAMTOR4, TRIM4, HBEGF, NDUFB1, MS4A7, HLA-DQB1, ELMO1, GNGT2, STARD3NL, ARHGAP45, EED, PTK2B, PILRA, NUP160, MS4A6A, SLC35A4, USF1, BIN1, NUDT5, SLC24A4, SRA1, HLA-DMB, CD33, SIGLEC10, ACP2, CD2AP, USP6NL, RTF2, HS3ST1, CYSTM1, GYPC, GPX4, SIGLEC9, ZYX, NME8, ABCA7, CD14, GOLGA5, PSMC6, CTF1, B4GALT3
Column: 41398_2022_1913_MOESM6_ESM.csv--Gene_name
Caption: least three double-heterozygous samples. We identified seven significant associations (FDR p < 0.05) (Table **S5**)  Table S5

Paper: PMC9016079
